Paper: PMC8923442 (part 3 of 4)
Gene lists read by software from the paper's tables and supplementary files (Rummagene). Names were converted to human gene symbols, whatever the organism studied; row order is not kept.

Column: pntd.0010166.s008.xlsx-S1B_Table-Unnamed_1
Genes (2188): SSC5D, TRIO, PGK1, LDHA, EHD1, CKS2, METTL14, MTMR4, CD274, LCTL, ADAMTSL1, DRD2, FAM234B, SERPING1, EPOR, HASPIN, KIF20B, MEGF6, SLC24A1, SHB, ID3, DDX60L, KIFC1, GLI2, ATP6AP2, GDNF, COL12A1, F10, TUBB4B, PPM1M, PCDHGA1, DBF4, RCN3, NCF2, ATP7A, MSN, IGF1R, HNRNPA0, FXYD5, AHNAK, H2AC11, BACE1, DRAP1, PCLO, KIF23, IL6, PRR16, PCDHGA4, RPGRIP1L, MAMLD1, PLCG2, KPNB1, MYDGF, FCHSD1, INPP5D, ACTB, EDN1, LMNB2, ERCC2, PDK1, CYBRD1, NSD3, SEMA5A, NEMP1, COL27A1, FAXC, WWC3, SERINC5, HELLS, EXT2, PRRC2C, RGS10, RIMS1, GTF2F2, MANEA, MARCKS, TMEM43, TBC1D2, GPR3, KDELR3, DPP9, GDF5, H3-3B, ATP13A3, AP1S1, SLC22A5, ELFN2, SF3B2, CNTNAP1, DSN1, NDC80, SACK1D, SRC, PDIA4, HNRNPA1L3, PLOD2, PHLDB2, MCM2, HDAC1, CDK15, SLC6A17, LPCAT2, MCMBP, SORD, FSD1, SLC7A5, DGKA, MCM7, GREB1L, EPHA5, DSCC1, TGFB2, CHST14, PTPRH, SYAP1, NCAM2, SEC24D, ADAMTS2, ASH2L, NCAPD2, CPS1, PDGFC, ESPL1, TRIM4, NRG1, SGO2, SPOCD1, PI4K2B, ZNF730, KDM5A, HAPLN1, SVEP1, DNAH5, EBF3, MCM10, RFLNB, KCTD11, HNRNPM, ANKRD52, MPP2, EBI3, PRKDC, CORO1A, SPAG5, CENPK, NRXN2, EMILIN1, PKD2, FSTL3, LZTS1, MND1, RPE, CERS2, PARPBP, VIM, ARSI, RASA1, AFAP1, RAB3B, SLITRK4, ZSCAN20, TSPYL1, H2AC21, CERK, UTRN, PDE10A, MEAK7, ANKRD30B, HDAC7, NIN, GLIPR2, H3C13, FOXL1, NIBAN2, TACC3, ACTR2, GLIPR1, P4HA2, EFEMP2, CASP8AP2, KIF18A, COTL1, TPI1, SLC7A14, ZNF853, IL19, NUDT21, MTDH, FABP5, DKK1, FRMD4A, TMEM130, SESTD1, CASK, FIRRM, FBXL2, ZNF695, SLC2A1, CILP2, CANX, ZNF347, STEAP3, DDIAS, DAB2, SDC1, TMOD3, MPP4, PTPRN, LRIG3, POFUT1, ARNT2, PDCL, GALNT16, GK5, SSRP1, SYNE2, CCNF, PFKFB3, SMCHD1, DCBLD2, MGAT2, DKK3, SLC8A1, TMEM243, TAF1A, HEPH, KIF18B, SGPP1, EPB41L4B, PLOD1, HLA-DPB1, NOTCH2, GFPT2, IKBIP, H1-3, CNOT12, SHC1, CSE1L, NYNRIN, ZNF395, NPAT, OXCT1, C6orf132, KIF14, ROCK2, DENND5A, CTSO, NUCLEOLIN, DYNC2H1, TACC1, FAM114A1, COPB2, PALM, CUL4B, GPRIN3, RCAN3, TGFBR3, GPRC5A, SEMA3E, PCDH10, SYT12, SNTA1, MINPP1, DOCK7, ATAD5, HLA-E, TMEM266, KIF4A, CHEK1, LPCAT1, YIF1B, MARCHF4, CAD, ERCC6L, RXFP1, TMEFF2, NUS1, FAM110A, TRAM1, GASK1B, EME1, GSDME, SMARCD1, CENPN, ZNF836, RBMX, ARHGAP11A, PLEKHA8, MYO1D, SERTAD4, PKN2, SDK1, MN1, ROCK1, HYOU1, GAS2L3, NR3C1, ENAH, COL6A1, NAV1, SEL1L3, PAPPA, NEDD4, SHROOM3, AXL, CEP89, ACVR2A, FLNA, DHRS2, ETS1, CSRP1, CEP41, PPP2R3A, RBM3, UGCG, CALHM5, TIGD1, RAB11FIP1, WASF2, TNS3, TOR1B, TRPV2, LOXL2, ARSJ, FAM167A, NCKAP5, GPRASP2, AARS2, MMP2, ALDH18A1, STARD13, NKX3-1, MYO9B, LTBP1, HNRNPA1, UBE2S, H4C16, TGM2, UNC45A, CCN2, ARF3, PSMC3IP, EVA1B, KIAA1614, RAB30, TBL2, PDGFA, NALCN, MRC2, PRR11, LRRC49, MEST, H4C1, S100A10, GRN, H2BC12, PGAP4, ST8SIA6, ATP6V0A4, COL4A2, BNIP3L, STK35, FAM133A, ANTXR1, GPSM3, COL8A2, DEK, FNBP1L, TMSB15A, RAB20, PRDM1, COL7A1, HPS5, BAMBI, EML3, PYROXD2, TM9SF2, NXN, MTA2, HAS2, NCAPH, NEDD1, FBXL19, ITGA5, MYOC, ATP8A2, TBC1D9, APLP1, SLC22A17, CLTA, DMRTA1, ARL13B, SYT11, POU3F3, CORO1B, UAP1, TK2, CXCL16, CCDC88A, RCC2, FBLN1, CDC6, DNAJC3, ATL3, CDKL5, CLSTN1, MMS22L, RGS20, SYNCRIP, CHSY3, GXYLT1, TGOLN2, LTN1, TCIRG1, H1-4, ANKFY1, CORO1C, BRIP1, SLC39A8, CNOT1, CCBE1, UMPS, FAT4, RNF38, FANCD2, TWF1, SIPA1L3, SMAD7, MPDU1, CEP120, RFC5, PPL, NT5E, BEX1, LIG1, CD2AP, PGRMC2, SPOCK1, EZH2, DYSF, MMP24OS, SEMA4B, CDCA5, PTGFRN, BORA, DCBLD1, IQCJ-SCHIP1, CTSS, CIP2A, SH3BP4, SERPINE2, DZIP1, SLC2A3, TUBA4A, SDC3, IL17RE, ZNF101, GALNT3, CBX2, CYP20A1, PCDHB7, RSBN1, PHAX, H3C11, ZWINT, CLEC3B, IER3, TKT, IRS2, CMKLR1, CACNA1C, SH3BGRL3, TMEM119, COBLL1, TGFBR2, ANO6, PTBP1, ARHGAP19, ARHGEF39, ZNFX1, MBOAT7, SASS6, SEC22C, TLN1, GPD2, PDIA5, PLK4, COL5A1, MMP17, PKP4, F2R, RPA1, SAMD15, APAF1, TCAF2, CEP164, DNMT3B, DLGAP5, IGFBP2, LAMP1, ARF6, SLC39A6, RAB34, SCN7A, HOXB9, LRIG1, CLN5, FRMD6, RBBP8, PRKD2, CYP2U1, RFWD3, EPHA2, CCN4, KRTAP2-3, DEGS1, SGK3, ATRN, KDELR2, HMGA2, TRPM2, DRAM1, MCTP1, CPNE1, PRPH2, LATS2, SKP2, ARPIN, FOXM1, COPB1, CENPF, DEPDC1B, ENO1, DBF4B, POLR1E, ADAM9, PSORS1C1, PCYOX1, NPNT, TUBA1B, BNC1, ITPR3, VIRMA, RP2, ZGRF1, LYPD6B, SEPTIN8, CDC25C, CELSR3, TMOD2, GTSE1, FNIP2, PCDHGB1, PTMA, PLCD1, TTPAL, LHX2, TCTN2, ROS1, CCSAP, OAF, CPAP, ABCC1, DPF1, HOGA1, CILK1, TP53, ANKLE2, GLTP, TWIST2, KIAA1549L, RASA2, ATP9A, KCNK2, IQGAP3, FZD8, PHF13, IGFBP4, PLEKHA7, SNAPC1, RNF20, PFAS, POU2F1, RHBDL2, NAP1L3, CDC45, H1-5, H4C5, QSOX1, ITPRIP, PRKCSH, SWAP70, BRWD3, GBP1, EXOSC9, TBC1D2B, TTF2, SLBP, SLC7A11, SUZ12, ADSS2, APLP2, NOG, DDR2, SRSF9, TDP1, OLFML3, MYOF, TMEM87B, SAMD12, SCAF11, REEP3, CDH11, ROBO4, RACGAP1, CDC25A, ZNF660, EGLN1, KDR, BCL10, SALL2, NUDT5, DNAJC9, NID2, BIRC3, CDCA7, CEMIP, NLRP10, CETN3, LRRC8E, SERP1, GPR137B, CAND1, H2AC12, MAP1B, SETX, GYPC, KIF20A, PKP1, TUSC3, SORT1, RAD51, EIF2AK3, SAR1A, CASP2, DPY19L1, CLIC1, TLN2, BLM, MT2A, CCNA2, PEG10, SCIN, SEMA4G, UBA6, IL11, SLC46A3, CACNB3, TRAM2, NUP107, DISC1, CCDC77, TUBA1C, FAM111A, FJX1, SEC14L2, YWHAQ, CARD10, MEIS2, PTPRQ, CTTN, SF3B3, IGFBP7, CREB3L1, TNXB, RRM2, PROS1, CLCC1, PLOD3, SLC9D1, GAS6, CPOX, HHIPL2, PODNL1, H3C2, FARP1, IRS1, SPTAN1, LMF2, USP1, ABL1, CTAGE1, MEDAG, FBN2, C12orf75, SMC1A, ZNF470, CSRP2, FKBP14, KDM5B, STK17B, PTPN14, PARD6G, PBK, ARHGAP31, VKORC1, DLG1, RASAL2, TNFSF4, SLC39A1, NUP98, ANKRD34C, MSH2, KIRREL1, PLXNB2, SIGLEC15, IL1RAP, FBLN7, ESPNL, ACAP2, CTSB, ADRA2A, ANO7, ERFE, RYBP, WNT5B, LMNA, DSP, MAP3K3, NCAPD3, MXD3, FHL2, FZD6, CDK6, CDH13, GLT8D2, SLC16A1, MELTF, HLX, HMGXB4, VCAN, IKBKE, EPB41L2, MSH6, MCFD2, VEGFA, MYOZ1, NRM, MAN2B2, ZNF268, HMGB2, RASGRP3, IL16, B3GNT5, HIF1A, NAV3, PID1, DCLRE1B, DLG3, RIPK1, CPE, TAX1BP3, SGPL1, TOP2A, CKAP4, LAMB1, ATP8B2, PRELP, CDKN3, HRH1, PTGES, POGLUT2, SAMD9, MDK, PAPSS2, KCNH1, SCML2, RBL1, FIGNL1, SH3PXD2B, DSEL, HOXA13, FPR3, RHOBTB1, ASPHD1, YWHAH, GINS2, PGM2, TMEM260, CLIP2, SIAE, SECTM1, TOX, PCDH9, MMP19, TWSG1, SHANK2, PTTG1IP, MMP14, SF3A3, RUMY2, FTL, ARHGEF1, WIPF2, MELK, PLS3, YWHAZ, NCOA3, DLG4, RNF26, NEIL3, MYOCD, EHD4, MTMR11, PCSK5, CIT, SPRED3, OSBPL10, SPIN4, RRM1, ZNF681, KIF22, RAB27B, H2AC8, AFG2A, FKBP11, SAPCD2, POU3F2, ICAM5, ZIK1, PPP1R12A, CDKN2C, MMD, ERLIN1, SENP1, ZNF486, TATDN2, AKAP5, HFE, CADM4, SPRING1, TBC1D8B, BUB1, LZTFL1, H3C10, STT3A, RAPGEF3, STAT6, CYP1B1, CPNE3, H2AZ1, SNAI2, CYB561A3, LMCD1, CNTROB, CKAP5, THY1, BDKRB1, POLE2, CEP128, SMARCD2, CITED2, MOSPD2, P4HA1, TTK, SPINT2, HLTF, CHML, RGS9, ASL, PLA2R1, CCNB1, AURKB, GOLIM4, H4C4, SMYD3, ADGRA2, PDE4B, KCNK6, STAT4, ELOVL6, POLE, SKA1, CD44, PCDHGC3, GPR137C, RAB43, TRABD2A, TSPAN4, KDM4A, BASP1, ABL2, FAT1, POGK, POLA2, DPP4, FKBP5, HAPLN3, OIP5, INHBB, RTL10, DHX9, RAPGEF5, ARPC1B, FAM111B, AHR, PWP1, RAI14, PGAM1, BCOR, RFT1, FLNB, SLC26A2, RNF40, C1QL1, JAG1, SLC9A1, NAGS, ACBD7, PPP1R13L, TCTN3, SELENON, HK2, PLAU, SUSD4, ZNF366, P3H3, NOC3L, COL1A2, COL11A2, PARN, H2BC11, VCL, WWC1, BCHE, ZNF217, SMPD3, TPBG, MR1, JHY, EYA2, TGFBI, SMC5, GLB1L, KCNJ15, H2AC13, CEP78, CENPH, LIN54, SEMA3A, PIGM, ATP2B1, EPYC, LCE3A, FOXP1, PLXDC2, IL7R, AR, ADCY7, ERO1A, PPIB, SCN2A, PTPRG, ETV4, ATP10A, TJP2, CASP8, ADAR, FMNL3, EDEM1, NTN4, LBR, FOXD1, EFNA4, ITIH3, CDR2, ITGA2, SCG5, GALNT5, YEATS2, FANCA, GPR39, IL6ST, BCAR3, IQGAP1, GANAB, SLC35B4, ACTG1, KCTD16, CLTC, TMEM255B, RELT, NCAPG2, KRT17, MPZ, NAALADL2, CDC5L, SF3B4, IL1R1, RCCD1, KIRREL3, FBLN5, CBL, COL4A5, SLC4A8, ARHGAP29, HMGB3, MARCHF1, UBXN7, SEPTIN10, CSPG4, ALPK2, DDOST, GPR176, HNRNPUL2, PIK3IP1, ABLIM1, SEPTIN6, H2BC5, CLDN4, MEX3C, PFKP, ITGA4, CENPE, ITGA11, TM4SF1, H2BC17, LPIN2, AQR, PNP, BRCA2, CENPI, FBN1, MAD2L1, TEK, SLC20A1, ESCO2, H4C2, COL5A2, MBD2, ERAP1, SNX30, NUP205, C21orf58, SHCBP1, PDIA3, POLH, SOWAHC, CERCAM, SLC35F2, CPED1, MSRB3, H4C12, THBS2, AP1S3, KIF7, STK4, COPA, PLEKHH2, PIGA, CDCA3, FHIP2A, GNAI2, RASA3, ACKR3, COMP, RNF150, SMAD9, COL8A1, LGALS1, C18orf54, MCM4, DTL, RGL1, FKBP10, FZD2, CAVIN1, GREM1, EPHA7, B3GALT2, TFPI2, BAZ1B, NECTIN3, LAMA1, C2CD4C, MYB, ALDH2, DPYD, EMB, PCNX2, OR10A6, SMOX, NLGN4Y, LOXL1, TNFRSF19, UNC119B, ADGRF5, MMP24, SAA1, MKI67, SLC44A2, CTTNBP2NL, H2BC13, SLC43A3, MYLK, SMURF2, FGFR1, POFUT4, ABCC3, CALM2, EEF1AKMT3, ARHGAP22, HOXC8, TNKS2, PHGDH, TMEM131, FGF2, ZNF699, DDX3Y, MAP3K1, WWC2, NASP, TIAM1, LANCL2, RECQL, PTPRM, PASK, CDH24, RRBP1, LUZP1, IGFBP3, CLDN1, CENPA, CNRIP1, MLPH, HBEGF, SLC38A10, ZMIZ1, PATJ, LAMA2, MED23, MATN2, SH3D19, ORC1, KPNA2, SDC4, CCDC80, ASPH, DPY19L3, ANLN, PLPP3, CILP, ADAMTS12, CAV2, NOX4, SLC2A13, RECQL4, TSHZ1, ITGA3, ATP10D, FMN2, ALCAM, ATP8B1, SLC1A5, INVS, NUP188, COL6A2, HEG1, CLEC11A, NEMP2, ANG, NCEH1, H3C1, NAGA, ZNF430, EXPH5, CEP55, HNRNPUL1, HACD2, PLEKHG4B, NUF2, VPS4B, NME4, EVA1A, RNF128, TLR6, RFC3, HEATR5A, TK1, DOK1, F2RL2, CHAF1A, POC1A, ACO1, SLC35D1, COL4A1, RGS7, ANPEP, PLCB3, GINS1, FRYL, RAD18, SEC61A1, ID1, PIGK, OTUB2, HMGN1, DPF3, ZW10, PTTG1, P3H1, PIK3CD, KIF17, E2F1, ATP11B, UBE2C, DYNC1I1, MECOM, CCDC18, UBASH3B, CDK2, MYH10, CBR3, DIAPH1, RBMS2, SORCS2, ENTPD7, PTX3, TSPAN5, NEK2, ATP11C, GINS4, CPD, TIPARP, INHBA, CALU, NECAP2, COL11A1, RBPJ, TRIM56, APMAP, HSP90AA1, ZNF354C, VASN, COL4A4, HMMR, TRIP11, VNN1, REEP4, CTIF, MAPRE2, TANGO6, CDCA7L, TMEM45A, PTGIS, CENPO, KCND1, GLIS1, ITGB1, ANGPTL4, H4C13, MTFR2, ITGB4, MYO5A, PORCN, ARID3A, CRACD, ZWILCH, BRCA1, PLPPR4, MYBL2, SRPX, XPO6, SOAT1, TPM4, SLC35E4, HSD17B2, MBNL1, RHOD, SORBS2, IGF2BP1, DLG5, HMOX1, GDF6, ERAP2, SUPT16H, CTR9, C5, DSE, THSD4, FAIM, ISM2, EEIG2, XRCC2, CEP250, PDLIM1, MAML2, DEPDC1, HNRNPU, MEIS3, GJC1, SLFN11, MYF5, GCNT1, MEX3D, BNIP3, CHD1, CAMK1D, TOPBP1, CA5B, ASF1B, RFLNA, TNRC18, OCRL, CCNE2, ECM1, MOV10, ZNF587B, ZNF367, GNB4, ARID5B, UGDH, DTX4, TCAF1, CADM1, DNER, PRTG, FNDC10, RFC2, LYN, RECK, GOPC, FMNL2, DNAJC1, EPOP, CDCA2, SMIM43, LHFPL6, CDK1, SYNE3, CA9, SLC12A2, STC1, CCNB2, ADAM19, ELK3, PRIM2, FGF10, P4HB, EDIL3, SMIM14, FANCB, SUV39H1, ARHGAP18, SUGCT, CRISPLD2, GLS, RCC1, OS9, GNB5, KRT14, DIS3, STIL, CCDC190, SEMA7A, SLC3A2, CTSZ, EFNB2, CPA4, CCDC89, NIPAL3, HERC3, POLD3, PSIP1, RBM12, FARP2, CGB8, HECW2, TRAIP, OLFML2B, CMTM1, PLCB4, MBNL3, CEP135, ARHGDIB, AK5, TIE1, TSKU, PGM3, SPTBN1, VLDLR, KBTBD11, FSTL1, HAUS5, DDX50, MGAT5, RAB13, ACTL6A, B3GNT9, PNMA2, MIS18BP1, EPHA3, SHISAL1, WDR76, RMI2, FPR1, TICRR, H2BC3, COL6A3, RPN2, B3GLCT, SUSD5, CTPS2, CDH2, SSR1, TMEM185B, B3GALNT1, ZNF136, PTBP3, FNDC3A, JRKL, SUMF1, MYO7B, PTPN9, COL15A1, ANKFN1, SYT1, FZD7, CAMK1, PPP2R1B, PIK3C2A, PRDM8, KLHL9, CPM, LAMC1, CHAF1B, DIAPH3, ADAM15, ATP8B3, ZNF850, PRKCI, TWF2, LMNB1, GSG1, FBXL20, ZNF714, LTBP2, TJP1, GLE1, RTKN2, CD82, IHO1, HAUS6, ARCN1, CNN2, DOCK5, STOM, FOSL1, ASPHD2, SPECC1L, APLN, CDT1, POLR1F, ATP6V1A, TPR, GGH, CDCA8, GOLM1, EPRS1, ITGAV, DOK4, TENM3, NSD2, ZBTB38, PALS1, VANGL1, MARVELD1, LCLAT1, LEF1, RAB8B, LLGL1, TMEM255A, SEPTIN11, EMP1, HOMER2, NFIL3, LOX, IGF2BP3, ZMYM1, SMC4, SEZ6L2, STPG1, CHSY1, TMEM107, H6PD, NFE2L3, PROCR, APOBEC3B, INPP5F, ATAD2, PPIP5K2, KRAS, ZC3HAV1, MICB, H4C3, STAT1, WDFY1, FLRT2, SLC28A3, ATP2B4, F3, DPYSL2, JADE1, GEN1, CAV1, IL10RB, PITPNM3, LFNG, ZPLD1, TCF4, WDR1, FANCI, AURKA, CLSPN, PXDN, DACT1, H2AC4, PADI1, SPC25, MAPK7, ABHD2, H2AC15, ASCC3, COL1A1, BRI3BP, LMOD1, GUSB, PCNA, SIRPA, MXRA8, RASSF8, JADE3, SMIM15, LRRC32, ARSA, OXSR1, TIMELESS, ZNF469, MCF2, NREP, ASPM, RNPEP, STC2, SMG6, SERPINH1, TYMS, NPHP3, MYO1B, SLITRK1, SHISA9, PTPRK, GBP3, ITGB3, SLC14A1, FICD, KCTD4, LRRCC1, H2BC9, CTNND1, SLC23A2, CNPY4, MYEOV, ACTN4, SH2D5, FHL3, FER, DAPK1, DIAPH2, TPX2, SERPINA9, INAVA, TENT5B, SLFN12, TCF7L1, ACSS3, HJURP, GJA1, IGFBP1, CGAS, FEN1, PLK1, DTYMK, NDST1, MLKL, PTPRF, ERI1, KDM2B, TFPI, SFPQ, TUBB, ANP32E, KCNMA1, GSTP1, PTPRO, CCIN, NTM, C3, SURF4, STING1, CSF2RB, ABHD14B, NEDD9, DOLPP1, INCENP, WDR54, CKAP2L, TNC, TMPO, TRIM32, FLG, CDH1, AK4, CDC7, B4GALT1, FN1, PAWR, KNTC1, SLC1A3, SDR42E1, MAP4K5, ARHGEF18, OPN3, SUV39H2, TAGLN, HPSE, HMGB1, SLC39A10, HIVEP1, FANCM, ZNF654, CORO2B, PBX3, BSG, GMNN, MCM8, TLCD2, SHPK, LPP, TCF19, KCNAB1, NXF3, ABHD4, B4GALT4, CERS5, CMKLR2, POGLUT3, TM4SF18, EXT1, PXK, CA12, PDIA6, RNASEH2A, C2CD2, PTPRJ, CALD1, CKS1B, NPAS1, ELMOD1, WNT5A, SLC22A4, TRPA1, KIF11, FANCC, SS18, KCNN4, NQO1, SLC39A9, S1PR3, LRR1, CAPN5, DGKI, MAGEE1, H3C12, FZD1, DOCK2, ELL2, ARMH4, PRC1, LYPD6, CTHRC1, KIF24, DAP, NETO2, ECT2, RASSF1, CCDC112, EPB41L1, TXLNA, EFEMP1, UNC5B, ATOH8, LAMP5, CAP1, TRIOBP, PDE12, CRYBG1, MEA1, FAF2, TOP2B, SKAP1, SLX4, SLC2A10, RNF145, TMEM131L, COL3A1, CALR, RAPGEF2, SYTL5, PTN, TROAP, APBB2, ACKR2, MPZL1, SHROOM1, PDCD4, PSTPIP2, CCDC150, SGO1, APCDD1, CYTH3, SEMA4F, SMO, CENPL, SCARA3, TIMP1, CDC20, AOX1, RIN2, HSPA13, G6PD, PTER, CDCA4, KRTAP1-5, CFAP20DC, MYO6, MFGE8, POLQ, GLB1, BMP1, SERPINB7, FAM168A, SLC30A7, LMAN1, FOXC2, GNG12, PLAC8, PDCD1LG2, ORC6, SERPINE1, GREM2, RFC4, LASP1, PDGFRB, NUP155, PFKFB4, LIX1L, CTSV, SLC38A4, LRRC59, S1PR2, PAPSS1, ADAM12, AJUBA, KLHL42, DIPK2A, EFNA3, SFXN2, ADM, ODAD2, ADAMTS6, SMC2, PSG4, DBR1, MRE11, TRIM59, ENG, PCLAF, NEURL1B, FANCG, MALT1, NPTX2, WDHD1, ADAMTS1, GPR146, SGCE, TLR4, DNAJC10, FGF5, ROR1, MNS1, POSTN, PAM, AMOTL2, CBX1, DYNC1I2, RAB3GAP1, SPC24, HNRNPD, CORIN, MYBL1, PRELID2, TLCD3A, UBR7, NCAPG, SMC3, CDC42EP4, RAP1GAP2, CRYBG3, CRK, CRLF1, MYH13, HHIP, UHRF1, STX6, SSR2, EML4, JPT2, E2F2, NUCKS1, TAGLN2, DLC1, ZNF85, PLK2, CALM3, MSTN, GNAI1, SEMA3C, NDRG1, TTYH3, PRSS23, CCND2, NMT2, CEP131, CREB3L2, DDAH1, NKAIN2, ENPP1, NUCB1, ZNF439, ZBTB8A, ADGRE1, THBS1, SAMD5, MMP16, ANXA5, AFDN, RIF1, MSLN, H2BC15, SRGN, PHF19, LETM2, HACD3, RAB35, POP1, CLCN3, ECE1, PTPN22, MFAP5, IL17RA, MT1E, RAD54L, TNFRSF10D, KIAA0586, ALDH1L2, CHRM2, PJA1, SSTR1, XYLT2, FGF1, TRNP1, PTGER4, OGFRL1, E2F7, PIMREG, ARAP1, RBFOX2, ALG2, TNFSF18, CCDC15, CD109, MCM3, NRP1, CAMK2N2, SLC16A3, BIRC5, PCK2, ACTN1, MLEC, FRMD5, NFATC4, MCM5, ARL6IP1, PPP3CA, NID1, H2AC16, PLD2, APLNR, PSD3, FBXO43, GALNT10, ROBO1, NRGN, CKAP2, TMSB10, ATF6B, EZR, MAFF, OXTR, CDC42EP3, TRANK1, MIA3, C2orf72, AP2M1, TGFB1I1, PRSS12, H3C3, AP2B1, TIGD6, INSYN2B, ITGBL1, LSR, MAN2A1, HROB, ANKS6, RO60, EPHB2, H2AX, NECTIN4, RAB27A, KLHL11, MYH9, MASTL, CTBP2, EGFR, EDNRA, TMEM156, TENT5A, FOXF2, KHDRBS1, NEGR1, CRIM1, ENC1, UACA, CEP152, TMBIM6, GPR68, NAP1L5, NUP50, SLC39A14, VEGFC, TNFRSF10B, ANKRD13A, WDR62, NDE1, DHFR, GAB3, GALNT12, MOB1A, SND1, TIMP3, PSG5, DUSP7, APPL2, ALPL, DKK2, TGM1, FKBP9, ABAT, TCP11L1, ADGRG6, CCP110, KIF15, IFT56, ANP32A, PLPP4, SRBD1, FBXO5, SEL1L, PRIM1, SEC23IP, DOCK10, TNPO1, EXO1, LBH, CLU, PCED1B, PRCP, DPYSL3, PRKCD, GM2A, MIS18A, CNTRL, ZNF726, ITGB5, PHLPP1, LIMD2, PRPS2, SNX33, GNAI3, GPR161, SPTLC3, EPG5, RAB22A, TWIST1, RHOC, SLC71A2, YIPF2, ABCB1, HTRA3, PTK7, GMPS, PUS7L, STAG2, HAS1, NUSAP1, FLT4, PHACTR2, ANKRD28, UBTF, PPP1R9B, OAT, CCND1, LIF, GCC1, CREBL2, GLG1, CPNE7, TRIM25, SCARF2, SKA3, HAUS8, PRKD3, PXYLP1, CCDC85A, LAMA3, MAN1A1, CNN3, NIM1K, AP1B1, NDC1, PKMYT1, KNL1, HSP90B1, KIF2C, ID2, SUSD1, GRIA1, CMTM6, ELN, RPS6KA2, FRMPD4, IER5, GALNT15, SIPA1L1, CAVIN2, MEX3A, PCDHB8, NPR3, LOXL3, FERMT2, MGAT1, LACTB, STAMBPL1, MICAL2, PCDHGB2, XPC, PEAK1, ATP13A2, SCUBE3, H2BC18, FUT4, RAD51AP1, BUB1B, WEE1, TPGS2, TLR5, NRP2, TMED8, G2E3, MFAP2, LRP1, TOR4A, SV2A, BICC1, PRKCA, ADORA2B, FAP, MATN3, ITGB2, KCND3, SPDL1, ODF2, AMIGO2, ANXA2, SLC1A1, SNCG, PSRC1, CBX5, PLAT, PIEZO2, NBL1, ADPGK, MOXD1, STYK1, ERCC6, GLCE, SPTLC2, SEC23B, XRCC3, SEC61B, CD4, RAB8A, ZNF724, ST3GAL2, WDR11, TM9SF3, ADAMTS5, ARAP3, TSPAN2, LGALS8, BMPER, SSH1, PTPRE, ETS2, SLC37A2, MAMDC2, H3C7, TENM2, SPTLC1, MBOAT1, ZSWIM6, SHANK3, TENT4A, DCHS1, GALNT2, BMAL2, MCM6, TES, CCN1, ASAP2, WBP1L, IL20RB, SPAG4, PIP4K2A, ADCY3, NF2, SMIM10, CENPM, XXYLT1, ARPC5, RGS4, TPST2, TRIP13, SMAD3, MTBP, SRPK1, CLMP, ZDHHC20, ROPN1L, TMEM47, SLC16A9, TNFRSF1B, PKP3, COL6A6, ZC3H4, SULF1, CPT1A, FAM91A1, TAF5, HKDC1, CHD1L, MET, UGGT1, CENPW, PLAUR, DNMT1, FSCN1

Column: pntd.0010166.s008.xlsx-S1C_Table-S1C_Table_Upregulated_genes_in_ZIKV-infected_myoblasts_over_mock_myoblasts
Genes (434): HPX, PLEKHA4, IFITM1, DENND2D, GEM, KITLG, GBP1, ZNF442, MKNK2, NEFM, PLSCR1, STARD4, GCH1, PARP12, BDKRB1, IRF7, RGS16, IFNL1, DDX60L, EDN2, ISG15, CXCL16, PLAAT4, SLA, PELI1, HLA-E, CXCL3, HERC5, KRT7, THEMIS2, PSG2, TNFSF9, HHIPL2, STPG4, CGRRF1, CRELD2, LDLRAD4, SLIT2, PLIN4, SGK1, ICAM4, NR4A3, IFNL3, SP6, CTSC, SAMD9L, LOX, ATF3, CXCL12, C3, KCNU1, NPC1L1, PYGM, CXCL2, CMPK2, MYRIP, TMEM217, GADD45A, PSME1, PDZD2, OSR1, MFSD2A, TMEM140, TMEM225B, PHF11, ZFP36, PADI3, FCRLA, AGRN, GPR158, LRRN3, UBE2L6, CDC14A, APOL3, IFI35, RANBP3L, LSMEM1, KLLN, IL7R, NIPAL1, TNFRSF8, PSMB9, KBTBD8, IL15, CLDN1, REM2, SLC39A14, NKX3-1, SLC16A6, ANGPTL1, PTGER4, LITAF, ADAP1, DYRK3, SP110, ACHE, PLCXD2, MX2, KRT81, RELB, PATL2, ANKRD13A, EIF2AK2, AOC2, IFITM3, LGALS3BP, CRISPLD2, SLC16A12, CLIC2, IFNB1, GPRC5A, IQCN, MXD1, PEAR1, MX1, CCN4, IFRD1, IRAK2, ACSM5, SOCS1, SCAND3, VCAM1, SACK1G, CDCP1, DHX58, EPSTI1, PHF24, SERPING1, CYP1A1, ICAM1, EFNA1, TNFSF15, RRAD, GRIN2C, RSAD2, TRIM21, TNFSF13B, PIK3AP1, TNC, IL12A, PNPT1, IL1A, PDE4B, KIRREL3, KDR, XAF1, FAT2, SMAD6, MYOCD, POU3F1, GBP5, GSDMB, OVGP1, CYSRT1, NOTUM, NPTX1, ENC1, ELFN2, SERPINA9, PPP1R15A, IFI44, BAIAP3, RIGI, IFNL2, DNAJB9, IL4I1, ZBP1, ADRB2, ABCC9, TRPM3, VXN, SEMA3A, TYMP, SH2D4A, ESM1, FOXF1, TLR3, APOBEC3G, EPHA2, HERC6, ARC, NMI, IFIH1, CBX4, USP44, LGALS9, IGFBP6, CFAP57, HLA-DOB, DDIT3, NR4A2, ADGRE1, PSMB8, TNF, DTX3L, PARP10, RETREG1, KRT34, SCD, LTF, CXCL8, TMEM229B, GDF15, CES3, PRKCE, XDH, RASD1, BST2, PTPRH, OAS3, SLC8A2, FBLN2, RND1, NXNL2, PRSS36, ZC3H12A, PARP9, INPP5J, SLIT3, BAMBI, NEK7, DNER, H1-0, IDO1, TRIM69, PERM1, IFIT1, UBA7, CCL5, IFIT3, SHFL, SAMD9, HEATR9, S1PR1, LY6E, TAP1, TRIM14, PARP14, IFIT2, PRRX2, SLC15A3, HLA-B, CYP4F2, ZNF665, EREG, USP18, MAP3K8, ULBP2, NEURL3, BBC3, RAET1L, NFE2L3, DUSP5, ZFAND2A, NEUROG2, RBKS, ARHGAP45, IFITM2, RTP4, KYNU, TDRD7, OAS2, APOL1, KLF4, TRAF1, HLA-C, UNC13D, TNFSF10, NR1D1, FAM43A, TPO, KRT86, TNFAIP3, ISG20, CCDC13, PDE4C, TMEM156, STAT1, TNFAIP2, DHRS3, CD83, INSYN2B, C1orf162, BIRC3, PIWIL2, PSMB10, HEPACAM, CD274, ARL5B, BTN2A2, CIMAP1B, CH25H, C4orf54, BATF2, NOD2, PTPN6, ITGAM, TMEM62, TENT5A, NUAK2, CREBRF, CRABP2, ACAN, DLX2, CALHM6, CFB, NOCT, SLC28A3, TFEC, SH3RF2, TNFAIP6, PLAC8, PSME2, C1QTNF1, STPG1, IFI6, GRM8, BTC, NFKBIA, VGF, PAMR1, TAP2, NLRP3, CLEC17A, LAP3, DOCK2, TRPC4, PRDM1, LAMC2, SAMD11, RNF152, NFKBIE, TAC3, DDX60, PMAIP1, EPHA3, MAPK13, TNFRSF10A, TAPBPL, MICB, CXCL9, OAS1, CA9, POU3F2, B2M, CASP1, GCA, RHOU, PRAG1, JUP, CXCL11, RTL9, ACER2, IFI44L, ACSL5, RXFP1, ABCC2, ZP1, KLF15, HAS3, MT3, HELZ2, NGF, HLA-F, NEFL, STX11, STAB1, GBP4, POLR2A, ANGPT2, ETV7, KCNN4, PLEKHG6, ULBP1, CD70, PNP, DENND3, NIM1K, BDKRB2, PARD6B, OASL, PTX3, ANKRD33B, MYO7B, BANK1, PLPPR4, MAFF, KLHL15, SUSD4, RGS1, POPDC2, SEMA4A, TBX3, SAMHD1, NHLH2, TNFRSF9, DNAH10, CTSS, F3, ENPEP, IRF1, CXCL10, C1R, PHLDA2, CXCL1, TRANK1, CCL20, FGR, CASZ1, FAM131B, IFFO2, TRABD2A, C1S, BNIP5, ISM2, GADD45B, BEST3, PPM1D, CASP10, ABCA12, ATP4A, VWCE, APOL6, TEX14, KCNN1, ZNF79, TSPYL2, TGFBI, ARHGEF37, IFI27, RNF19B, ERN1, SAT1, IL15RA

Column: pntd.0010166.s008.xlsx-S1C_Table-Unnamed_1
Genes (435): TNFRSF8, AGRN, HAS3, EPHA3, PPP1R15A, STARD4, TNC, SLIT3, POPDC2, APOL3, ERN1, POLR2A, KRT34, PYGM, RAET1L, OAS2, RSAD2, RTL9, BTC, TMEM140, SCAND3, FOXF1, MICB, LITAF, ICAM1, OASL, TAPBPL, GEM, CXCL8, NPTX1, CCDC13, KRT7, IRF1, PELI1, CXCL3, PIK3AP1, TNFRSF9, HLA-DOB, DYRK3, KRT86, ZC3H12A, CRISPLD2, TAC3, CDC14A, SLC15A3, PDZD2, BDKRB1, TPO, PSG2, IFI44, RND1, GBP1, IFNL2, CD70, TFEC, TNFSF13B, GBP4, CXCL9, TMEM225B, SERPINA9, PNPT1, CYP4F2, SH3RF2, CCN4, PNP, CASP1, TLR3, SAT1, ACSM5, NOTUM, ULBP2, LY6E, PRRX2, S1PR1, IQCN, ESM1, CD274, RNF19B, LGALS9, PARP10, SLC8A2, RANBP3L, TMEM156, LAMC2, UNC13D, CLEC17A, SERPING1, PSMB10, EFNA1, RHOU, DNAH10, CDCP1, CRELD2, ACHE, IRAK2, CFAP57, ITGAM, SLC16A12, ACER2, ACSL5, POU3F2, IFITM2, MX1, CXCL10, ADRB2, HERC5, FAT2, C1R, FAM43A, IFI35, HELZ2, TNFSF15, KCNU1, ZP1, LAP3, NFE2L3, NFKBIA, IFI44L, IFI27, SAMD9L, TENT5A, F3, CES3, MAFF, IL15, NR4A2, SUSD4, MYOCD, MYO7B, PHF24, LTF, NHLH2, NEFM, NEK7, PSMB8, CCL5, ANKRD33B, TRIM21, GADD45B, PTX3, OAS1, IDO1, TRPC4, XAF1, C1orf162, PIWIL2, NGF, MAP3K8, LDLRAD4, USP44, TEX14, ATF3, ZNF442, GSDMB, CXCL11, RBKS, INSYN2B, RIGI, PLIN4, CLIC2, TAP1, REM2, DHRS3, BNIP5, PLCXD2, SLC16A6, DDIT3, USP18, EPHA2, ABCC9, ZFAND2A, ANGPT2, BEST3, APOL1, SLC39A14, THEMIS2, NR1D1, PLAC8, KDR, IFIT2, PEAR1, PPM1D, ARL5B, GCH1, APOBEC3G, SEMA4A, HLA-B, GRIN2C, IFNL3, SLIT2, PSMB9, SOCS1, SP110, GADD45A, ZNF79, JUP, IL15RA, HERC6, CBX4, ANGPTL1, KLHL15, GDF15, CIMAP1B, DDX60, GBP5, SAMD11, MX2, SGK1, ETV7, DENND2D, ADGRE1, CRABP2, C3, ENC1, TGFBI, LGALS3BP, STPG4, IL7R, KIRREL3, GRM8, AOC2, GPR158, CD83, PTPN6, C1QTNF1, POU3F1, PLSCR1, DNAJB9, RTP4, KCNN4, NOCT, SMAD6, NXNL2, IFRD1, IFNL1, HLA-C, IFITM3, PARP14, APOL6, TMEM62, RXFP1, LRRN3, NOD2, ZNF665, KLF4, TNFAIP2, RRAD, RELB, IFITM1, UBE2L6, IFNB1, SHFL, KYNU, HPX, ARHGEF37, HLA-E, ARC, TRABD2A, CCL20, BTN2A2, SACK1G, DNER, TAP2, ISG15, FBLN2, DUSP5, IFI6, TNFSF9, PDE4C, BAMBI, CH25H, FAM131B, ACAN, OSR1, BDKRB2, RASD1, CYP1A1, TRIM69, HLA-F, PARP9, BANK1, C4orf54, ABCC2, OVGP1, KRT81, CFB, HEPACAM, CGRRF1, CXCL16, TRPM3, VWCE, IGFBP6, TRAF1, RGS1, IL1A, PLEKHG6, ATP4A, TRANK1, PLPPR4, NEFL, MXD1, PARP12, TNFAIP3, FGR, ULBP1, NLRP3, SEMA3A, PLAAT4, STX11, C1S, PHF11, H1-0, PTGER4, DOCK2, MAPK13, ABCA12, VCAM1, DLX2, CMPK2, PATL2, RGS16, MT3, EREG, NUAK2, PSME2, IFFO2, EPSTI1, PARD6B, TBX3, KBTBD8, IL12A, ZFP36, IFIT1, NIM1K, PRSS36, ANKRD13A, HFE, PRAG1, OAS3, VXN, CXCL2, DENND3, NR4A3, XDH, DDX60L, BIRC3, BATF2, MFSD2A, IFIT3, CASZ1, PLEKHA4, IL4I1, NFKBIE, ZBP1, CREBRF, STPG1, STAB1, MKNK2, CALHM6, STAT1, EDN2, PTPRH, PDE4B, CTSC, PRDM1, CXCL1, RETREG1, MYRIP, DTX3L, CXCL12, PHLDA2, PERM1, PRKCE, SCD, IFIH1, GCA, NIPAL1, TNF, SP6, HEATR9, ARHGAP45, NMI, NEUROG2, ADAP1, ICAM4, ELFN2, CASP10, LOX, KITLG, TMEM217, NKX3-1, SLA, ISM2, NEURL3, BBC3, VGF, SLC28A3, TSPYL2, PMAIP1, GPRC5A, B2M, NPC1L1, TNFSF10, TMEM229B, PAMR1, TYMP, KLF15, LSMEM1, CTSS, BAIAP3, SAMD9, IRF7, UBA7, TDRD7, TNFRSF10A, ENPEP, BST2, TNFAIP6, ISG20, CA9, DHX58, INPP5J, CYSRT1, FCRLA, KLLN, HHIPL2, TRIM14, KCNN1, PSME1, PADI3, SH2D4A, CLDN1, SAMHD1, EIF2AK2, RNF152

Column: pntd.0010166.s008.xlsx-S1D_Table-S1D_Table_Downregulated_genes_in_ZIKV-infected_myoblasts_over_mock_myoblasts
Genes (177): CCNF, MYMK, H2AC11, EVI2A, CHRD, H2BC4, SRRM3, IL34, FRAS1, CAVIN4, PITX3, F13A1, NCKAP5, FBXO10, RAB7B, LRRC4, PKHD1, PLAU, RASSF4, H2BC5, CASS4, HSPA12A, MTURN, H1-5, SEMA6B, GPR153, MYCL, E2F2, NKAIN2, HRC, H3C1, TTN, SLITRK4, FGF7, SYNPO2, C1orf226, LAMP5, RASSF2, PKDCC, DLL1, H2BC9, SLC46A3, CDC25B, TM4SF20, ZBTB7C, ITIH3, CEMIP, ZNF556, PCDH18, LSP1, LPAR6, VASH1, STYXL2, CDKN1C, PLXDC1, MMP15, BMF, H2AC12, LRFN4, HEY1, SFRP5, CHRNG, LPAR4, THBD, TMEM119, ADORA1, CASQ2, LRRC32, N4BP3, TSPAN33, PIK3C2B, GAS1, COL5A3, HEYL, DIO2, CMKLR1, H4C3, CLSTN2, SLC12A8, TAMALIN, TMEM150A, ECM2, H4C5, HJV, NAPEPLD, NPNT, SPSB2, PRRT4, TRIM72, SLC6A17, PC, LRRN4CL, PGBD5, GPM6B, H2BC18, MRLN, STAC3, CILP2, FOLR1, FAM171A2, SLC12A7, NEB, TNNT3, MEGF10, NUDT3, CAV3, MYOZ1, GADD45G, COL14A1, MYH3, FILIP1, MYMX, SYNPO2L, CHRND, B3GALT2, CCDC141, WNT9A, RYR1, DTX4, CCDC89, H3C12, MYOG, WSCD1, APOBEC2, CACNG1, ITGB6, H4C1, H4C2, RTL10, TMEM178A, UNC45B, ERBB3, NID2, SLC7A7, CLCN5, MYOD1, H3C13, TMEM86A, TM4SF18, KCNH2, SAMD5, RBM20, SVEP1, RBM4B, RGS4, KLHL41, SYNJ2BP, MYH7, MMP11, HSD17B2, SOX8, MYL1, H4C13, COL8A2, FABP3, CC2D2A, ACOT11, MAPK15, CACNA1S, ARPP21, GOLGA7B, ANKRD44, H4C8, GAB2, SAA1, ACSS1, LMOD3, GDPD5, FAM78A, REEP1, UTS2R, ANK2, SIGLEC15, MYL11, CELSR1, FGF10, FRMPD1

Column: pntd.0010166.s008.xlsx-S1D_Table-Unnamed_1
Genes (176): ITIH3, KLHL41, COL8A2, N4BP3, SRRM3, CILP2, MYMX, EVI2A, LMOD3, MMP11, PIK3C2B, MYCL, HEY1, VASH1, H3C13, H4C8, H3C12, FGF7, SLITRK4, LAMP5, H4C2, ADORA1, HSD17B2, SPSB2, TAMALIN, GAB2, B3GALT2, RTL10, SOX8, MYH7, CMKLR1, SLC7A7, HRC, NPNT, UNC45B, FGF10, NID2, ECM2, GADD45G, H3C2, ITGB6, F13A1, WSCD1, KCNH2, GPM6B, BMF, CCNF, RGS4, APOBEC2, SLC12A8, ZNF556, RBM4B, TRIM72, SYNPO2L, CEMIP, PCDH18, SAMD5, MYOD1, COL14A1, FRMPD1, LRRC32, PLAU, MYMK, NAPEPLD, SVEP1, NEB, H2BC9, GPR153, CCDC141, FILIP1, ACOT11, GDPD5, RAB7B, SFRP5, UTS2R, THBD, TMEM119, LRRC4, FAM171A2, REEP1, CDKN1C, IL34, STAC3, CASS4, CACNA1S, HEYL, PITX3, MYH3, SLC12A7, H2AC11, SEMA6B, CLCN5, MYL11, CLSTN2, DLL1, H2BC18, PKHD1, RYR1, PC, SIGLEC15, CHRD, FOLR1, CC2D2A, H1-5, LPAR6, TMEM86A, MEGF10, ARPP21, NUDT3, LPAR4, LRRN4CL, COL5A3, PRRT4, H4C3, H2BC5, HSPA12A, ANK2, CAVIN4, TM4SF18, ZBTB7C, PLXDC1, SLC46A3, E2F2, CHRND, CELSR1, SYNJ2BP, RASSF2, HJV, WNT9A, NCKAP5, TSPAN33, MYL1, H4C13, FABP3, CAV3, CDC25B, LRFN4, SLC6A17, GOLGA7B, MYOZ1, RBM20, MMP15, H3C1, ERBB3, TMEM150A, TMEM178A, PKDCC, FAM78A, TTN, H2AC12, H4C5, PGBD5, CHRNG, CACNG1, MYOG, CASQ2, MTURN, SYNPO2, LSP1, SAA1, GAS1, FBXO10, TNNT3, MRLN, MAPK15, FRAS1, TM4SF20, C1orf226, NKAIN2, ACSS1, DIO2, CCDC89, H4C1, ANKRD44, RASSF4, DTX4
